Paper: PMC8296219
Source: Rummagene, which extracts columns of genes from supplementary tables. Genes are given as human symbols even where the study used another organism, and not in the table's order.

Column: ijerph-18-06395.nxml--Unnamed_0; ijerph-18-06395.nxml--Indicators
Caption: employed sensitivity analysis and found that α equal to 0.5 is relatively reasonable [29,30,31] (**Table 3**)  Comprehensive weight of each regionZSC1C2C3C4C5C6C7C8C9C10C11C12C13
Genes (9): C12orf57, C2, C3, C4A, C5, C6, C7, C9, SUPT20H
